Paper: PMC5386722
Source: Rummagene, which extracts columns of genes from supplementary tables. Genes are given as human symbols even where the study used another organism, and not in the table's order.

Column: oncotarget-08-19795.nxml--gene
Caption: using Trizol reagent (Invitrogen) in accordance with manufacturer's instructions. Then, cDNA was synthesized from **1**  Primers used in the experimentHOTAIRJMJD3UTXEZH2PCDHB5SNAI118SrRNAACTIN
Genes (5): KDM6A, PCDHB5, SNAI1, KDM6B, EZH2
